Gene lists read by software from the paper's tables and supplementary files (Rummagene). Names were converted to human gene symbols, whatever the organism studied; row order is not kept.

Genes (872): ZG16, ARF6, IGFBP6, EMILIN1, HPF1, TMEM14B, C14orf132, CD99, COX5A, BHLHE41, PLXNC1, TRMT5, CRISPLD2, IGFBP3, HOXD9, ELP5, DKK3, METAP2, CDK4, COX7A1, FCGBP, MAZ, PCDHB12, IDH3A, CDH1, TIMP3, CHEK1, SPARCL1, NUCB1, FCMR, ETFA, ASPM, PSMA5, HTRA1, MRPS15, YBX1, FBXO5, CCNB2, ATP6V1A, GLT8D2, POLE3, SH3BP5, SOBP, TNFSF11, PIGR, ABCF2, TUBG1, JCHAIN, SNX7, CCNB1, LSM4, NCOR2, EXOSC9, PDE4B, HMGA1, TRA2B, PLAT, DNAJC9, DUSP4, AKR1B1, GNAI1, NUP37, THRAP3, LYN, PSAT1, PNMA1, POGLUT2, ANOS1, ZBP1, PDE4D, GBP1, LSM2, DDX60, ZWILCH, TFDP1, MMP12, PDLIM4, GRP, ITIH5, GAS1, CLDN7, IFI16, TMEM109, USP46, PTPRC, LYZ, FOXM1, NR4A2, CTPS1, FSCN1, ABCC4, PTGER2, RGS5, EIF2S3, TPM2, PDZD2, CCDC69, EEF1A1, EXOC5, MCL1, NETO2, PSMB9, GET3, DNA2, UBE2S, MGAT2, GZMA, IFIT3, PKP2, BEX3, RFC2, PRKAR2B, NUDT6, NKG7, DRAM1, HMGN2, EGR3, VPS35L, ADA, DCTD, NLGN4X, VWF, CYC1, LAPTM5, CYTIP, NKX3-2, HSPD1, TPBG, PCM1, SRSF3, CPVL, FUT8, ATP5F1A, MMP11, TMED7, SPOCK1, GPHN, DOCK2, CNIH1, MYL6, LEPROTL1, HOMER1, CHN1, KIF14, FDFT1, SAC3D1, RAB27A, RAB1A, E2F8, PCNA, POLR2E, CENPM, R3HCC1, CXCL5, MEOX1, DCTN6, FEN1, CYBRD1, RFC4, PDGFRA, GLRX5, RCN2, ATP5F1B, NMU, KIT, TPSB2, PGAM1, HLA-DRA, ZBTB33, MX1, LAP3, LRRC59, BTF3, TPX2, HMMR, LMOD1, GINS4, PLPPR4, CAPRIN1, IL13RA2, NDC1, MRPS28, H3C3, MCM2, PBK, COQ2, RFC5, KIF18A, MDH1, NMI, ALAS2, H2AZ1, PRKCB, PSMB8, PRC1, FLNC, RARRES1, KPNA4, ITGA4, PRPS1, LAMA4, CDKN3, COL11A1, ASPH, TINF2, PLEKHO1, JAK2, CCL24, NOLC1, NXN, MCUB, RGS13, PCOLCE, RUNX1T1, PLAAT4, IL1R2, DEGS1, TCF21, PLK4, CD79A, MCM6, KIF23, TIPIN, APEH, HBB, MYLK, AIDA, EPRS1, C1QTNF3, APOL3, FKBP4, COL14A1, NUP155, GLTP, COPS4, SAMSN1, TRIM9, RRM1, ADK, NEK2, PRDX4, ATP6V1B2, TLR3, DEFA5, MBNL1, TFRC, PLAU, PAPSS2, ADGRE2, MAB21L2, LDHB, RECQL, PDGFRL, MRPL11, FKBP11, PAFAH1B1, MEIS1, CD248, MTHFD2, WIPF1, COL3A1, TNC, FAM149A, COL1A2, CD47, GASK1B, DPT, TPGS2, MATN3, STK17B, DNMT1, HNF4G, LAMP3, IDI1, SLCO2A1, CLIC4, HAT1, LMAN1, PRPF31, MCPH1, DNM1L, TRIM16, DDR2, HNRNPA0, MSH2, IDO1, RNF144A, NUDT21, CCL5, TPSAB1, BMP2, CXCL14, ANXA1, COCH, MRPL13, XBP1, EVC, CPD, FBN2, IGLL5, CCT4, COL15A1, ATP6V0D1, ITPR1, ILF2, GNAI3, ELP3, SPCS2, AKR7A2, CST2, CORO1A, FOXF1, ZNF45, CHMP2B, PDZRN3, GOLM1, AURKB, MDH2, ECI2, VSNL1, UQCRFS1, STS, TUBB2A, IRF5, RAD1, SRRT, CD27, NBL1, XPO7, CCT2, CD55, CCL11, ISG15, MANF, CCR6, TUBA1B, ERI3, PARP1, TMX1, RAD51AP1, MYL9, ARHGEF17, RSAD2, DLAT, ATP5PB, CDT1, TNFRSF11A, GAS2L1, KIF20A, LPCAT3, NID2, TAB2, ABHD17B, NDUFB2, CNN1, HLA-G, FILIP1L, EIF5, ERCC6L, MEIS2, PPP1R12B, ACOT7, MRPL39, S100A8, CXCL3, COL6A1, FZD1, FRZB, TM9SF1, MICB, ELOVL6, PLA2G2A, DSCC1, CKS1B, PLPP1, BUB1B, NUDT1, EML1, MMP1, S100A9, COMMD10, SMPDL3B, AGPAT5, ODC1, SYPL1, TPM4, NOS2, OIP5, LCN2, RIMS2, MINDY2, GSTM4, SELENOT, DR1, DHCR7, ALOX5AP, CALU, MOXD1, CCL4, SMC4, COL5A3, NR2F6, YME1L1, SYNM, PGRMC1, TRIB2, COL8A2, YWHAE, ORC1, DAD1, HAPLN1, NUSAP1, SOSTDC1, NME1, PTPN11, ATP2A1, NFKB1, MAPRE1, FBN1, SI, CDC7, ASRGL1, NUDT11, OLFM4, SULF1, TSN, CA2, FADS2, TSPAN1, CENPE, MOB1A, ACTG2, GIMAP6, CISD1, TRIM22, WBP11, PCYOX1, BST2, HCK, CEP55, JPT1, MRPL15, SSR1, IGK, MZB1, UQCRC1, CXCL11, TM2D1, THBS4, TP53I3, ATP6V0E1, RAD21, COL6A2, ISG20, CR2, B3GNT2, SS18, LPAR1, LAPTM4B, TIMM17A, POLR2L, RARS1, TMEM158, PSAP, NDUFS4, ICMT, MUC4, SNX2, MEOX2, UBE2M, HLA-DPB1, SCAMP1, CDC20, WNT5A, EPYC, MUC2, ARF4, APOD, HNRNPM, RAP1GDS1, WFDC1, PPP1R16B, CNOT8, MCM10, PSIP1, LMNB2, TIMM13, CXCL13, TOX, KLF4, TRNAU1AP, CPE, PALLD, ATAD2, CCND2, MFAP2, GSPT1, PDGFC, PPA2, ING2, SLC25A24, BLVRA, SLC25A3, CDH5, PSMD8, GIMAP4, TOMM22, NCAPG, TAGLN, PTTG1, EMP3, POLR3K, ANP32E, ITGB1BP1, KIF11, RRAS2, KLF2, ADAM12, NUP210, LMNB1, PPM1D, RUVBL2, OSR2, YWHAQ, BCL2L1, POLE2, GINS2, MYC, IGLL1, CKAP4, SLC6A14, CD52, BCL2A1, HACD3, TACC3, PRUNE2, E2F5, LSM3, PLCL2, PKM, CBR1, FXYD6, MUC1, EPB41L3, SDHB, CXCL8, EPB41L2, MFAP5, ACTR1A, BORCS6, EXOSC4, PGK1, DBN1, CXCL10, BCAP29, BPNT2, KCTD12, MYH11, DLGAP5, ETHE1, SHCBP1, TWIST1, MCAM, RNF19B, PDZD8, CDCA3, DCHS1, STEAP1, FBL, MAP3K6, VPS26C, REG1A, TWSG1, GJB5, UBE4B, EIF4E, FKBP5, SACS, PSMB6, PTGS2, ZWINT, PSMB10, OAT, RAB31, DIXDC1, RAB23, NSD2, VIM, FUT6, ANTXR1, ELN, CLCA1, SNRPD2, RRM2, MDM2, DTL, SSR3, GNG11, RANBP1, PPP2R2A, PHB1, GREM1, FERMT2, MMP3, PSME3, HIKESHI, SIVA1, SLC24A3, IL6, L1TD1, ST6GALNAC4, CLCA4, PECAM1, CXCL9, CD44, CNN3, SLC25A5, LAMP1, CEACAM7, CHRDL1, MMP2, MRPL42, CAND1, FH, BLMH, CCNA2, COL6A3, SIAH2, ATP10D, BMAL2, ARL3, CBR3, PARPBP, SMARCA4, CYP26B1, ENDOG, HOXC6, SEC23A, SHISAL1, CLEC4A, HLA-B, GNB1, UBE2L6, CTSC, MYDGF, BMP4, TRAPPC3, PGGT1B, FLI1, TPD52, HMGCR, RANGAP1, HNRNPF, CXCR2, ITFG1, ATP5MC3, CXCL1, SLC18A2, PGD, FABP5, CDKN2C, TAPBPL, RGS10, BUB1, GDI2, MELK, ADAM28, OLFML2B, DES, TPM1, SNRPD1, ATP5PO, TKT, SGCE, IMPA2, MAN1A1, FBLN1, DDX46, NDC80, CAV1, IREB2, NREP, ST8SIA1, CD93, WTAP, TMEM50B, PMP22, SLBP, BANK1, CDH11, C1QBP, TUBB6, MXRA5, RITA1, UBE2K, ELOVL5, CLEC2B, SPINK4, SECTM1, CTSK, TYMS, TFF1, VIP, PCLAF, SYNC, PLN, SDC2, CD46, ACKR1, BIK, OXCT1, BTN3A3, WARS1, HS3ST3A1, MPHOSPH9, EPB41, ECHDC1, LUM, SPON1, DNAJC10, SMC2, MRPS2, TUBA1C, TAP1, SCD, LRRC15, P2RY14, SQOR, BZW1, CPA3, NCAPH, VRK1, CAPZA2, FHL1, KITLG, MRPS11, CSRP1, PIMREG, GJA1, DTYMK, ITM2A, CDCA8, DPYSL3, STIP1, SNAI2, PRR16, TK1, CDC6, ARHGDIA, SFRP4, UCP2, IFI27, LGALS1, ROBO1, COL7A1, HSPA2, STOML2, IFI6, PDPN, SLC7A1, COPS3, IFIT1, OLFML3, TNFRSF21, SNX17, ACP1, MAD2L1, SGPP1, MNDA, SGCB, CCNF, EID1, RUNX3, PIM2, LY6E, CRK, ANGPTL2, CD74, SNRNP25, FAT4, BCCIP, HTATSF1, CHL1, GMNN, F3, RACGAP1, VAMP5, TXNDC15, SCARB2, CNIH3, LCP1, YIPF5, RHOA, IL7R, PLAC8, AGR2, GYG1, EZR, HINT1, CH25H, ISLR, COMMD4, GTF2E2, CDK1, S1PR1, CRIP2, SPCS1, MKI67, TUBB, MTUS1, SERPINH1, GSR, FAS, RARRES2, UBE2N, RFWD3, CST1, GDE1, NDUFAB1, KCNK1, EPHB3, DCN, CENPN, HCAR3, CDC25A, SLC12A2, UBR7, MPDU1, GJA5, OAS2, BIRC3, PDAP1, THY1, PSMA3, FBXL14, MRTO4, BAX, CSF2RB, STAT1, MFAP4, PLA2G4A, COTL1, GMDS, SAMHD1, TMOD3, ALDH1A3, ENPP2, G3BP2, DMBT1, SRGN, CD3D, EIF3K, PI3, NABP2, PSMC3, RFTN1, MTFR1, EHF, AKAP12, CITED2, PLVAP, ADAMDEC1, PRMT5, FSTL1, REG3A, SERPINF1, BAG2, FAIM, TNFRSF17, SOCS3, UQCRC2, PPID
Column: 44318_2025_416_MOESM6_ESM.xlsx-Table_1-Table_1_Downregulated_genes_in_liver_metastasis_comapared_to_primary_CRC_tumor_from_GSE41258

Genes (1697): GYS1, LPIN3, MOGAT2, MTHFR, ASNS, GGCT, ADO, LSS, AFMID, INPPL1, GUSB, HLCS, NDUFB7, ST6GAL1, PRDM7, SLC33A1, OGDH, CHST7, HMGCL, PLPP2, PPA1, AHCYL1, CA8, ACSBG2, PAFAH1B2, ACSM4, UGT2A1, ALDH18A1, MT-CYB, AKR1B1, PLCD3, HADH, ALOX15B, GBE1, UQCRQ, PLPP5, PIGM, PLAAT3, KMT2B, ENO2, MTHFD2, ALPP, ETNK2, DHCR24, B3GLCT, CNDP2, PDE1A, CYP27A1, FLAD1, GNPAT, PLA2G2C, MT-CO1, B3GAT2, HS3ST3A1, SETD2, BPGM, B4GALNT3, NDUFA2, MTMR3, HARS2, GRHPR, MBOAT2, A4GALT, ADA2, CYP24A1, FMO2, CYP8B1, AKR1D1, KL, GATB, MCAT, LCT, PLA2G5, SORD, DCT, DOT1L, MTHFS, GAD2, GSTM3, DSE, ATP6V1G3, COX6C, AKR1B15, GNS, UGT1A9, MT-ND5, GANC, COX4I1, AMDHD2, PIGQ, MARS1, LARGE2, INPP4B, ACSF3, IL4I1, AKR7A3, GLUD2, BST1, FUT5, NDUFS5, RXYLT1, CYP7B1, DSEL, ECI2, PDE6C, MAN1A2, ATP5PD, COX15, PLA2G7, PFKFB2, COQ3, CEPT1, NUDT12, MOCS1, EOGT, SC5D, HPRT1, AGL, CP, ACP5, ITPK1, SEPHS2, ASPDH, POMGNT2, IPPK, SMPD4, G6PC3, HEXB, ACACA, ENO1, PIP4K2A, ACSM1, CYP2R1, CYP4F8, GMPR2, ATP6V1G2, CMPK2, LBR, LTC4S, NT5M, MT-ATP6, ACOT1, ARG2, HNMT, FTCD, GALNT3, ABO, GFPT2, UGT2B7, ENOSF1, ACADVL, NT5C2, B3GNT4, PLA2G1B, HMBS, CRYL1, PDE7A, PRXL2B, PIGU, ADCY6, PLD2, ACSL1, CDO1, GK2, FMO1, NDUFB1, CTPS1, CPT1C, SPTLC2, GPAT3, ST8SIA1, INPP5D, ADSS2, POFUT2, CHSY3, CERS6, RIMKLA, SEPSECS, PIK3C2G, ACSM3, POFUT1, PLA2G2F, UGT1A3, PEDS1, GSTM2, PDE4C, COX8A, AKR1C3, PARS2, HMOX1, MAN1C1, PGS1, PTGES3, FAH, MTM1, GAPDH, ACMSD, PGD, B3GNT3, MOGS, INPP5J, STS, ATP6V1C2, PEMT, PIKFYVE, HK1, C1GALT1C1, PGK1, AK9, LTA4H, TMEM258, SDR16C5, FARSA, IPMK, PNLIPRP3, GATM, PTS, GALNT16, LARS2, GBA2, ADCY10, SPHK1, ATP6V1E2, PLA2G3, GCNT1, LRTOMT, APRT, AGPAT5, PIGT, CRPPA, PIK3CG, EZH1, CDIPT, GMPPA, SUOX, CHST9, ATP5F1B, PLOD1, PLCB4, AGK, HAGH, AMY2A, ASAH2, RDH11, VARS2, FUT7, GNE, AMPD3, TYMS, MAOB, TAFAZZIN, CS, CYP4F3, PIGG, CARS2, GLB1, GALNT1, GSTT2B, NT5C3B, HSD17B8, CHST11, MPPE1, PIGL, GBGT1, ALDH1A2, MTMR4, NDUFV1, WARS1, PTGES2, LYPLA1, AKR1C1, WARS2, SOAT2, NFS1, PANK2, TH, ENTPD4, ST6GALNAC3, NADSYN1, ATP5MC2, PLCD4, ALG8, GDPD1, EXT1, MGAT4B, DPYD, EARS2, HDC, PFKFB4, ALDH1A3, ALG14, ATP5PB, PTGS1, CYP7A1, HS2ST1, GPX6, MTHFD1, ICMT, GGT7, PCBD1, SHMT1, NT5C3A, UGT2B17, CYP2E1, PFAS, NARS2, NDUFC1, DPM3, RIMKLB, AARS1, PDE1B, DPAGT1, NDST3, DGAT1, NDUFB8, NTPCR, DHFR2, HAO1, ADH1A, CYP3A5, ENGASE, CD38, AKR1C2, SMYD1, GALK2, IDI1, SMPD2, CYP2F1, FAHD1, NANS, SMYD2, PTGS2, NOS2, PFKFB3, AGXT2, CYP2J2, PGM2, MAT2B, NDUFV2, GGPS1, CDS2, ASMTL, HYAL1, KMT5A, ENTPD3, PRDM6, ALDH5A1, DCK, MTR, DDO, MGAT5B, HS3ST3B1, PCYT2, PCCB, ACAT2, SIRT4, ACER3, CPOX, FBP1, GALNTL6, NMRK2, BPNT1, NAPRT, FMO3, ALOXE3, MAN1A1, HOGA1, KMT2E, ASS1, EXT2, PCYT1A, ST6GALNAC1, CMAS, GGCX, ALG1, COQ5, THTPA, CYP2C8, RETSAT, CYP2C19, GPX1, UROC1, UGT1A8, CYB5R4, GALNT18, TKT, PDE9A, PIGO, NME1, AANAT, CA4, OXSM, SGPP1, CYP3A4, CDS1, CA5B, CAD, H6PD, CYB5R1, MTFMT, PTGDS, GALNT5, UAP1L1, MGAT1, PPCDC, AK3, HIBADH, ATP5F1A, PLA2G2D, PIK3C2B, TAT, IMPA2, UGT2B28, PYCR1, NPR1, CYP2C18, COX6B1, GSTT2, UCK1, GUCY2D, ADK, CHIA, TYRP1, ADPGK, MGAT2, MT-ND2, ECHS1, TMLHE, ST8SIA5, HDDC2, GPT2, ETHE1, NOS3, PLB1, P4HA3, GLO1, PSAP, CNDP1, B4GALT6, SMPD3, CHST14, B3GNT6, UROS, ALDH8A1, CHST3, ALDH3A2, TM7SF2, ALG9, PAICS, ENPP3, NDUFS3, CSGALNACT2, PGP, PIK3CB, CYP27C1, GCLM, GUCY2C, PI4KA, NMNAT1, ATP6V1A, ENPP6, INPP5K, AK2, AMT, AMPD2, CHST10, PDE11A, HEPHL1, UPP1, ACAA2, KARS1, DDOST, ATP5MG, ATP6V0A2, CHST6, ELOVL4, BCKDHA, GUCY2F, LRAT, GPD2, DHRS4, ATP6V0D1, MT-ND4, GALNT12, NEU2, PIGF, UGCG, PDHA1, CAMKMT, LPCAT2, DAO, BHMT, CHKB, DARS1, PLA2G2E, NDUFA8, PLA1A, UGT1A10, ACYP2, LCAT, GSTA3, SARDH, RFK, A3GALT2, B3GALT6, ENPP7, TPK1, COX8C, PIGZ, HGD, PLA2G2A, THEM4, UQCRFS1, LIPT1, FUCA2, B3GALT5, SUV39H2, MPO, GALNT14, SETD1A, XDH, AK1, ASMT, ODC1, AADAT, HSD17B1, PIGH, FADS2, NIT2, SDHB, OGDHL, CPS1, SULT1E1, NUDT16, DHRS4L2, HTD2, UST, RCE1, NUDT13, PDE3B, ACSS3, FARSB, PRDM2, NDST1, ANPEP, B4GALT3, PIGC, HEPH, ADCY3, PLOD3, ALPG, HAO2, PLD3, NSD1, CHDH, SELENOI, ECHDC1, ST3GAL4, ELOVL5, CYP2D7, PLCG2, CYP2A7, AK5, NANP, KMT5C, ENTPD1, NADK2, SIRT1, CYP46A1, BLVRA, ACOX3, PDXK, PAH, ASAH1, PIP5K1C, DLD, SETDB1, FUT2, NDST2, HAAO, CBR3, PLPP1, BDH1, FMO4, ADH7, ITPA, MOCS2, PIGB, HACD3, GLS2, NAGK, CDA, LDHD, PLPP4, MT-CO3, G6PC1, COX6A1, CYP2D6, GLUD1, PLA2G4A, RARS1, OSTC, NDUFB5, POMT1, PDE1C, GLYCTK, GSTZ1, GCDH, ALDOB, ADPRM, B4GALT5, SARS2, HIBCH, TPO, SIRT2, PGM3, CERS4, TCIRG1, COX5B, RPN2, ITPKC, PNPLA6, B3GALNT1, ALDH6A1, DDC, P4HA2, LARGE1, QPRT, HYI, ADH6, B3GAT1, SMS, DMGDH, NDUFV3, IDO1, ATP6V1E1, XYLT2, GMPS, MAT2A, PC, PTDSS1, HSD3B2, PGM1, NAGA, ST6GALNAC6, DHDDS, FUT8, IARS1, ADCY4, AGA, MLYCD, PAFAH2, ALOX12, KMT2A, NQO1, SCP2, NAMPT, ATP5F1D, CYP4F2, GALNT15, PGAM4, NME4, ACADSB, SRM, TKTL2, ACAA1, CTH, COASY, NAT8, ACACB, MGLL, TARS3, GARS1, CKB, PGAM1, ACSL6, FUT4, ALDH4A1, PIPOX, GNPDA1, XYLB, COXFA4L2, RBKS, COX7B2, ELOVL6, AGPAT4, NSDHL, VKORC1L1, PLCB1, GBA3, UQCRC1, GLS, SDSL, COX5A, GMPPB, PNMT, ALDH1L2, CSAD, HMGCLL1, MAN2B2, AOX1, XYLT1, GSTT1, L2HGDH, ALOX5, ATP6V0B, ATIC, PSTK, SELENBP1, PLA2G4B, DHRS3, HS6ST3, FKTN, FNTB, DGKE, PLCH1, ACSS2, LIPA, CHPT1, TARS1, MTAP, PIGK, PDE10A, MOGAT1, NDUFA1, ALPL, GSTM1, PDE2A, C1GALT1, PIP4K2C, GANAB, NAT2, QARS1, CYP39A1, LIPC, GADL1, UGT1A7, MGST3, ACAD8, KDSR, PKM, ALG12, ATP4A, HAL, PPT2, GPX8, SRD5A1, RARS2, AASS, PGAP1, HYAL2, ST3GAL5, GUCY1A2, PI4K2B, PLCD1, CTPS2, CPT1B, NEU4, CA9, IDNK, ATP12A, ACSL5, HSD11B1L, PNLIP, NOS1, FDFT1, SPTLC1, HSD11B1, TKFC, PI4K2A, GPX5, FARS2, CARNMT1, PTEN, NNMT, PRPS1, GPX3, ALDH3B1, GPD1, LPIN1, PIGN, MTHFD2L, COX11, EXTL3, LHPP, CPT1A, PHOSPHO1, NEU3, PRUNE1, AMY2B, CBR4, LACC1, GPX4, ATP6V1H, UGP2, GSTA5, IDI2, SETDB2, SLC27A5, UGT2B10, PYGL, PMVK, GLDC, POMGNT1, B4GALNT1, CRLS1, GLA, LYPLA2, ALDOA, ASPNAT, AGPAT3, FKRP, ATP6V1G1, RPEL1, CHPF2, NARS1, BHMT2, PIK3CD, GK, B3GNT2, PLA2G4F, GCNT4, ACOT7, ALDH1B1, ACSM2A, DGUOK, GPAT4, HPD, GAD1, ITPKB, ENTPD8, MAOA, APIP, NSD3, MGAM2, ELOVL3, DERA, IDH3G, VARS1, ATP5ME, NSD2, TARS2, GALNT8, IDH2, GOT2, GDPD3, ARSA, AGPAT1, GALNT6, SMOX, UGT1A4, CERS1, PDE6D, BCAT1, CEL, ST6GAL2, ITPKA, GCNT2, ACER1, CHST4, GALNT7, L3HYPDH, P4HA1, COX6B2, CYP2U1, DGKG, AOC3, MANBA, GALNT11, KYNU, TXNRD1, NME7, FECH, PTGIS, GSTM5, ENO4, PLCB3, PKLR, MT-ND1, LDHC, ACAT1, CYP26C1, DCTD, MTMR14, CSGALNACT1, SI, POMK, UQCRC2, AK6, UQCRHL, HPSE, GSTO2, GALC, UQCR10, UGT2B4, MAN2A1, RDH16, SETD1B, CERS3, PLOD2, TPH2, GPAM, AUH, FMO5, FUCA1, TDO2, PDXP, INPP1, RDH10, TYMP, B3GNT7, PDE6G, GLUL, SHMT2, EPHX1, GUCY1B1, SUV39H1, PYGM, PCYOX1, GPLD1, QDPR, COMT, MRI1, PHGDH, TXNDC12, EHMT1, ACSL3, ETNPPL, RPE65, NDUFA9, ST3GAL3, UCK2, PRPS1L1, NME2, PCCA, ASH1L, MGST2, ALOX15, AARS2, MGST1, HEXA, ACSM2B, BAAT, ACYP1, ETNK1, SARS1, AK8, CYP51A1, PDSS1, COX7B, MTHFD1L, GNPDA2, HYAL3, NDUFS2, MVK, KYAT1, GXYLT1, PIGY, TIGAR, ACP2, PAPSS2, ATP6V0A4, AKR7L, DHCR7, NT5C1A, AMDHD1, KYAT3, GCAT, HADHB, PFKFB1, ATP4B, CYP11A1, PTDSS2, MT-ND6, CA14, DBH, CHSY1, PIK3C2A, ENPP4, COX6A2, MDH1, ALG11, B4GALT4, ACP1, PTGES, SIRT3, B4GALNT2, NDUFA7, GNMT, MAN2B1, PNPLA2, PLA2G4C, RDH5, GALNT17, PLCZ1, PLCB2, CYP11B1, ST3GAL2, FCSK, DCTPP1, COQ6, DHRS9, HS3ST2, LPIN2, NDUFB9, SDS, AASDHPPT, ENOPH1, UXS1, EBP, CYP1A1, DNMT1, IDUA, HS3ST5, HK2, ACHE, ACER2, INMT, OLAH, GDA, ENPP1, ACADM, GSTA2, CA12, B4GAT1, COX4I2, ATP5MC1, BCAT2, FGGY, DEGS1, TST, PNLIPRP1, SGSH, GPAA1, FIG4, PIGX, UQCRH, MECOM, PDHB, UGT1A1, ATP6V0A1, ME2, PSPH, AKR7A2, PHYKPL, MGAT5, GGT1, SPHK2, MINPP1, KMO, PIP5K1B, NDUFB10, GCK, NAGLU, AGXT, GAPDHS, LALBA, HSD11B2, MIOX, CHAC1, PRDX6, AHCY, UGT8, ADCY8, ALLC, PRPS2, CYP27B1, CAT, NDUFS7, LIPG, COLGALT2, OXCT1, MOCOS, HSD17B11, SAT2, AK4, COQ2, ALAD, PDE6H, UGT2B11, SPTLC3, SRD5A2, NDUFB6, NPL, SEPHS1, TK2, SQOR, ASRGL1, GSTO1, MT-ND4L, CYP2S1, IMPDH2, MGAM, FUT1, PYCR3, CERK, ACSM5, C1GALT1C1L, ALDH2, CHPF, ALG13, ACSBG1, FDPS, NDUFA5, ARSB, PCYT1B, DEGS2, ATP6AP1, THEM5, MVD, PNLIPRP2, TUSC3, UGT1A5, LPCAT1, SIRT5, PLA2G12B, SIRT7, AWAT2, GSTK1, ALDH7A1, NAT1, PPT1, EXTL1, CYCS, NEU1, GUK1, OXCT2, MAN2C1, MTMR6, PYCR2, DPM2, GCSH, PCK2, GPCPD1, FPGT, PNPLA3, BPNT2, GBA1, KMT5B, CYP2C9, PTGR3, ADSL, CA2, GSS, GGT6, NDUFA11, FUT3, PTGR1, UCKL1, COLGALT1, IARS2, SYNJ2, HACD1, KMT2D, TK1, OTC, POGLUT1, ALG2, FH, TPH1, TXNRD3, PLA2G15, DBT, PDE8A, INPP5F, COX17, ALDH3B2, CHST15, BBOX1, TYR, ALPI, GMPR, PLD1, ATP5MF, LFNG, TPMT, GNPNAT1, UGT2A3, MARS2, ST3GAL1, G6PD, PTGR2, MMUT, AGPAT2, ST6GALNAC4, GYS2, PIP5KL1, GCNT3, TXNRD2, GALNT9, GXYLT2, ACSM6, NDUFS6, LDHB, BCO1, MCEE, PIGV, PYGB, HYKK, CERS2, ADH1C, INPP5B, CHAT, GALM, SRD5A3, NME3, PNP, GCH1, GPI, NDUFA12, AOC1, NT5C1B, COXFA4, TALDO1, HCCS, DGKB, OPLAH, RPN1, DCXR, DHRS11, ACY1, PISD, SIRT6, PRDM16, ME1, ADA, VNN1, GPHN, DGKH, PDE7B, KMT2C, GPD1L, LARS1, TBXAS1, INPP5E, SUCLG2, EHHADH, MTMR8, RDH8, TRNP1, LPCAT3, DGLUCY, IDS, ALDOC, ADCY7, PNPLA7, PANK1, SOAT1, ACOX2, SACM1L, PLA2G4E, ATP6V1B1, DGKA, ACSS1, YARS1, SDHA, GYG1, ADCY5, AGPS, VNN2, PDE4D, LIAS, CYP2A13, COX7A1, NDUFA3, CA3, BCKDHB, NUDT5, SUCLG1, TMEM86B, HMOX2, PCK1, PNPLA4, SULT2B1, COX7C, CANT1, GYG2, URAD, CYP1A2, DGKZ, KHK, ATP6V0E2, ME3, CHAC2, STT3B, TREH, POMT2, HSD17B7, BLVRB, MECR, GFPT1, GALNT2, SMPD1, NDUFS1, ATP6V0D2, CKM, B3GAT3, ACOT12, DOLPP1, FUT9, PGM2L1, SGPP2, SDHC, ENTPD6, AGMAT, PFKP, PLCE1, MCCC1, LPCAT4, OAT, LDHAL6B, ALG6, CYP26B1, DGKK, PRDM9, CPT2, UGT2A2, MSMO1, ELOVL2, G6PC2, DHDH, NAGS, PMM1, RPE, CH25H, MPI, MAN2A2, HACD2, HACD4, ACLY, B3GALT1, FBP2, GOT1L1, AZIN2, CYB5R5, CHST2, SRR, NT5E, YARS2, MGAT4A, CYP2W1, MCCC2, HGSNAT, FXN, IDH1, DGKD, GAL3ST1, ADH5, CES1, ADCY9, RRM1, UPB1, LAP3, SCLY, HSD17B10, NDUFB3, GMDS, ALG10, TECR, NT5C, FHIT, GCLC, ACSL4, SYNJ1, PIGP, CHST13, GOT1, SAT1, GALT, MT-CO2, MPST, B3GNT5, PLA2G6, GSTA1, IVD, PFKL, GSTP1, NDUFAB1, RDH13, COX7A2, ADH1B, ATP5MC3, NDUFA6, CYP2A6, MMAB, PSAPL1, ABHD16A, ATP6V0E1, PDSS2, ACADL, NMRK1, PRODH, PIP4K2B, UGT1A6, CYB5R3, RDH12, MAT1A, NUDT2, UQCRB, PAPSS1, GALNS, PIGA, COQ7, NPR2, GFUS, AKR1A1, PDE5A, ST3GAL6, HSD17B12, HSD17B6, HPGDS, ALDH1A1, ENPP2, NDUFA13, RRM2B, ECI1, RPIA, ALDH9A1, PDE4A, PLD4, PDE6B, ADCY2, HSD17B2, IDH3A, ACO1, ST6GALNAC5, GPT, HPGD, PDE6A, DUT, PSAT1, HS6ST1, PI4KB, INPP5A, CBS, GSR, LPL, ISYNA1, ASL, CKMT1A, AMY1A, CYP17A1, GART, MGAT4D, NME6, COX7A2L, DTYMK, SETMAR, GUCY1A1, EPHX2, NDUFB11, ARG1, HSD17B3, DPM1, PCBD2, ALDH3A1, MDH2, DGKI, LANCL1, SQLE, MGAT4C, PFKM, DAD1, CMPK1, GATC, IMPDH1, ALAS1, ACADS, MBOAT7, HMGCS1, GGT5, CA1, AK7, PLA2G4D, CHST12, PLPP3, DOLK, PNPO, HADHA, ACO2, ABAT, B4GALNT4, B4GALT2, PLA2G10, PANK3, ALOX12B, GAMT, ACOT4, RRM2, GPX2, CKMT2, PPCS, GALNT10, IDH3B, ACOX1, LIPT2, NT5DC4, CHST1, GALNT4, OCRL, NDUFA10, DPYS, DARS2, B3GALT2, GPAT2, HEXD, AACS, UGT2B15, MAN1B1, CARNS1, ACOT8, PGAM2, CHIT1, CYP26A1, FOLH1, UROD, NDUFS8, NDUFS4, MT-ND3, PLCH2, ATP6V0C, NMNAT2, DHODH, PMM2, SULT2A1, PDE3A, ACOT2, HDDC3, BTD, XXYLT1, CYP11B2, DGKQ, GALE, PAFAH1B1, CYP21A2, PLCG1, AMY1B, PGLS, FUT6, AKR1C4, CYB5R2, PHOSPHO2, EPRS1, GLCE, LDHAL6A, SGPL1, SETD7, CHST8, PGK2, MBOAT1, HS3ST1, ASPA, ADI1, OGT, ALDH1L1, ADCY1, DGAT2, NADK, PPAT, UMPS, TPI1, INPP4A, DLAT, SPAM1, CA5A, GALNTL5, ST6GALNAC2, NUDT9, AMPD1, CARS1, SGMS1, POC1B-GALNT4, AKR1B10, UQCR11, HARS1, GALK1, DNMT3B, MTMR2, GSTA4, ZMPSTE24, SMYD3, ATP6V1B2, VKORC1, B3GALT4, CA13, B4GALT7, GSTM4, ENTPD5, RENBP, SUCLA2, ALG3, LCLAT1, UAP1, HMGCR, PDHA2, CYP19A1, FPGS, QRSL1, GAA, PIGW, RGN, HS6ST2, IMPA1, PIGS, LDHA, GALNT13, HYAL4, B3GALNT2, ELOVL7, UGDH, ADH4, STT3A, CA7, AMACR, HPSE2, NNT, CKMT1B, NDUFB2, MAGT1, ENTPD2, MOGAT3, TKTL1, SGMS2, DHTKD1, ATP5PO, DLST, CA6, DNMT3A, ADSS1, HSD3B7, MT-ATP8, EXTL2, MTMR1, HKDC1, PPOX, PLAAT2, EHMT2, IDO2, CBR1, EZH2, UPP2, SPR, NDUFC2, HK3, CERS5, LPGAT1, ENO3, CYC1, MIF, PAFAH1B3, MGAT3, AMD1, MFNG, CYP2B6, GGH, ATP5F1C, HSD17B4, ATP5PF, FASN, PLA2G12A, NUS1, CYP3A7, ATP6V1F, CES2, PIK3C3, ALAS2, SDHD, CYP1B1, GPX7, AMY1C, MTMR7, NDUFB4, ALG10B, DHFR, HMGCS2, CHKA, COX10, PDE8B, AOC2, ATP5F1E, FNTA, LIPF, NDST4, ALG5, PPA2, ELOVL1, RFNG, PIK3CA, PIP5K1A, AHCYL2, ATP6V1D, PRODH2, NMNAT3, B4GALT1, ATP6V1C1, HSD3B1, PDE4B
Column: 44318_2025_416_MOESM6_ESM.xlsx-Table_3-Table_3_List_of_1719_metabolic_enzyme_genes

Genes (33): PAFAH1B1, IDI1, PLA2G2A, SDHB, IDH3A, ATP6V0D1, NDUFS4, UQCRC1, UQCRFS1, ETHE1, ECHDC1, FUT6, AKR7A2, COX5A, MAN1A1, PAPSS2, GSR, LPCAT3, DLAT, CBR1, PPA2, CA2, SGPP1, PDE4D, UQCRC2, FH, MDH1, SI, IMPA2, ELOVL6, GSTM4, ENPP2, B3GNT2
Column: 44318_2025_416_MOESM6_ESM.xlsx-Table_4-Table_4_Common_genes_of_Table_1-3; 44318_2025_416_MOESM6_ESM.xlsx-Table_5-Table_5_Univariate_cox_proportional_hazards_analysis_of_genes_in_Table_4_using_TCGA_COAD_dataset_HR_1_cox_p_0_05

Genes (32): NEDD4, DTX1, MDM2, FBXO11, CBLC, FANCG, FBXW5, UBE4B, SYVN1, SKP2, HECTD3, CBL, FBXW11, SOCS7, FBH1, MIB1, RANBP2, BTRC, PPIL2, FBXL12, LITAF, FBXW4, CRYAB, RAPSN, SMURF2, UBE4A, FBXW7, LNX2, PRPF19, TTC3, LNX1, FZR1
Column: 44318_2025_416_MOESM7_ESM.xlsx-Table_1-Unnamed_1

Genes (10): SYVN1, DTX1, SKP2, SOCS7, NEDD4, FBXW5, PPIL2, CRYAB, LITAF, UBE4B
Column: 44318_2025_416_MOESM7_ESM.xlsx-Table_2-Unnamed_1

Genes (10): CRYAB, HECTD3, FBXO11, LITAF, FBH1, NEDD4, BTRC, FBXW4, PPIL2, SYVN1
Column: 44318_2025_416_MOESM7_ESM.xlsx-Table_3-Unnamed_1

Paper: PMC12048626
